Paper: PMC9895777
Gene lists read by software from the paper's tables and supplementary files (Rummagene). Names were converted to human gene symbols, whatever the organism studied; row order is not kept.

Column: Table_1.docx-1-Gene_symbol
Caption: tumor and paracancerous tissues in different studies on COAD was performed using Oncomine ( **Supplementary Table 1**)  Click here for additional data file
Genes (12): ACTA2, ACTG2, CALD1, CHRDL1, CNN1, GNAO1, LMOD1, MYH11, MYL9, MYLK, TAGLN, TPM2

Column: Table_1.docx-3-Gene_Symbol
Caption: tumor and paracancerous tissues in different studies on COAD was performed using Oncomine ( **Supplementary Table 1**)  Click here for additional data file
Genes (62): AHNAK, AKT3, ANGPTL2, AQP9, BMP3, C3, CALCRL, CCL21, CCR1, CHGA, CHP2, CMKLR1, CSF1R, CSF2RB, CSF3R, CSRP1, CXCL12, CYBB, DES, EDNRA, EDNRB, FGF7, FGFR1, GCG, GREM1, GREM2, GUCA2A, IL10RA, IL1R1, IL6R, IL6ST, IL7R, INHBA, KDR, LCP2, LEFTY1, LIFR, LTBP1, LTBP2, MARCO, MASP1, MMP9, NFAT5, NR3C1, NR4A3, NRP1, NRP2, OGN, OLR1, OSMR, PDGFC, PDGFRA, PDGFRB, PIK3R5, PLXNC1, PTGS2, PYY, RETNLB, RORA, S1PR1, SEMA3G, SEMA4G

Column: fonc-12-1047648.nxml--Category
Caption: Table 1 . Of these, 62 immune-related genes were identified as DEGs ( Supplementary **Table 4**)  Correlation analysis between ITGβ3 and immune-related genes (Cor > 0.7)CorBCRSignalingPathwayChemokine_ReceptorsANGPTL2CALCRLIL1R1KDRNRP1NRP2OSMRS1PR1CytokinesLTBP2PDGFRBInterleukinsTGFb_Family_Member
Genes (10): ANGPTL2, CALCRL, IL1R1, KDR, LTBP2, NRP1, NRP2, OSMR, PDGFRB, S1PR1
